Gene lists read by software from the paper's tables and supplementary files (Rummagene). Names were converted to human gene symbols, whatever the organism studied; row order is not kept.

Genes (25): ATP6V1A, ATP6V0E1, ATP6V1G1, ATP6AP1, ATP6V0A4, ATP6V0D2, ATP6V0D1, ATP6V1E1, ATP6V0B, ATP6V1G2, ATP6AP2, ATP6V0C, ATP6V0E2, ATP6V1F, ATP6V1G3, ATP6V1C1, ATP6V0A1, ATP6V1B1, ATP6V1B2, TCIRG1, ATP6V0A2, ATP6V1C2, ATP6V1H, ATP6V1E2, ATP6V1D
Column: mmc2.docx-1-Gene

Paper: PMC6948166
